Source: Rummagene, which extracts columns of genes from supplementary tables. Genes are given as human symbols even where the study used another organism, and not in the table's order.

Genes (10): FH, IDH1, PTEN, SDHB, SDHC, SDHD, STK11, TP53, TSC2, VHL
Column: v1.xml-Table_1-TSG

Paper: PMC2969168
